Gene lists read by software from the paper's tables and supplementary files (Rummagene). Names were converted to human gene symbols, whatever the organism studied; row order is not kept.

Genes (11): SPARC, ZEB2, SNAI1, KCNMA1, ACSL4, IGF2R, SOX11, SOX4, SSRP1, TGFBR2, TCF12
Column: biomolecules-15-01109.nxml-Table_1-Gene

Paper: PMC12384236
